Paper: PMC11750581
Gene lists read by software from the paper's tables and supplementary files (Rummagene). Names were converted to human gene symbols, whatever the organism studied; row order is not kept.

Column: mmc1.pdf-0-Gene_Symbol
Genes (8): CISH, IL13RA2, IL15, IL22RA2, IL2RG, LIFR, OSMR, STAT1

Column: mmc1.pdf-1-Gene_Symbol
Genes (19): ADH1C, ADI1, AKR1D1, ALDH1A1, CYB5A, CYB5R2, FASN, GLDC, LBR, LDHA, ME1, NDUFA10, PRDX1, PRDX6, SOD1, TMLHE, UGDH, UQCRFS1, XDH

Column: mmc2.xls-Sheet1-Table_S1_The_differentially_expressed_genes_in_chicken_cecum_related_to_Figure_1B
Genes (274): ABAT, ACE, ACOT6, ACTR2, ADH1C, AHR, ALAD, ALDH5A1, ANG, ANGPTL6, ANKRD34B, ANTXRL, AQP8, ARHGAP45, ARHGEF37, AURKA, B3GAT2, B3GNT7, B4GALNT4, BARD1, BCL6, BHLHA15, BIN2, BMP4, BPI, BTBD6, C1QTNF6, C1QTNF7, C3AR1, CAPZA2, CAV1, CCDC50, CCDC92B, CCL1, CCL19, CCL4, CCNA2, CCNYL1, CD244, CD274, CD3D, CD3E, CD4, CD48, CHCHD10, CHRDL2, CHST9, CISH, CLDN2, CLEC3B, CLEC5A, CMPK2, CMTM8, CMTR1, COL25A1, CPTP, CREG2, CSF2RB, CTNS, CYP26A1, DCAF7, DCSTAMP, DDX20, DGUOK, DHFR, DMXL2, DRAM1, DUSP7, EDAR, EPSTI1, ERAP1, ETV4, EXOC5, F13A1, FABP1, FANCE, FGF13, FGFBP2, FHIP2A, FOXG1, FRMPD2, FUT4, GAREM1, GBP1, GET1, GID4, GJB2, GNA13, GNPNAT1, GSTO1, GZMA, HABP2, HMGCS1, HMOX2, HPX, HS6ST1, HSP90B1, HSPA13, HSPH1, IKZF1, IL13RA2, IL15, IL17REL, IL18R1, IL22RA2, IL2RG, INSL5, IRF1, IRF9, ITGB2, ITGB6, KAT7, KCNQ1, KIF4A, KIFC1, KPNA2, KRT10, LAPTM5, LCN8, LCP1, LCP2, LIFR, LMNB1, LRATD2, LTO1, LYG2, LYN, MAP3K13, MARCKS, MARCKSL1, MGST1, MIER1, MLLT1, MMP11, MMP7, MMRN1, MOGAT2, MPC1, MPP1, MST1, MTHFD2, MTMR4, MTPAP, MYO1F, MYO9A, N4BP2L1, NADK, NBN, NCAM1, NCF4, NFE2L2, NME3, NMI, NMRK2, NPL, NUDCD2, OSGIN1, OSMR, OXSR1, P2RY6, PAPSS2, PARP14, PARP9, PDCD1, PDCD4, PFKP, PI3, PIK3AP1, PLAGL1, PLCXD1, PLK1, PNN, PPARD, PRDX1, PRDX6, PROM1, PSTPIP2, PTGDS, PTGFRN, PTPRC, PTTG1IP, QSOX2, RAB31, RAD23B, RAD51B, RBMS3, RCSD1, RHOG, RHOU, RIMKLB, RNH1, ROPN1L, RPL15, RREB1, S100A9, S100B, SAMHD1, SCNN1A, SCNN1B, SCNN1G, SELENBP1, SELENOP, SERPINB10, SERPINF2, SGO1, SGO2, SH2D4A, SH3D19, SIKE1, SKA3, SLBP, SLC15A4, SLC17A9, SLC22A13, SLC22A3, SLC30A10, SLC30A7, SLC35D1, SLC38A4, SLC40A1, SLC43A2, SLC9A2, SLCO4A1, SMC2, SMIM14, SMOC2, SNX24, SOCS6, SPAG9, SPATA46, SPC25, SPI1, SPTSSB, STAT1, STXBP1, SULT1C3, SYNCRIP, TAC1, TANC1, TAP1, TBC1D9, TGM2, TGM4, THSD7A, TMED7, TMEM186, TMEM220, TMLHE, TNFAIP2, TNIP3, TOP2A, TPI1, TRAF3IP3, TRAIP, TRIM71, TSC22D3, TUBA1C, TUBB2A, TUBB2B, TWF1, TYMS, UHRF1, UQCC5, VEGFA, VIL1, VIT, VPS26B, VTN, WDR72, WFDC1, XIRP1, YIPF6, ZBTB41, ZMAT3

Column: mmc4.xls-Sheet1-Table_S3_The_differentially_expressed_genes_involved_in_immune_related_GO_term_related_to_Figure_2A
Genes (28): BARD1, BCL6, BMP4, C3AR1, CCL1, CCL19, CCL4, CD244, CD4, DCSTAMP, DDX20, GZMA, IKZF1, IL15, ITGB6, LCP2, LYN, NFE2L2, OSGIN1, PIK3AP1, S100A9, SPI1, STXBP1, SYNCRIP, TAC1, TGM2, TOP2A, VTN

Column: mmc6.xls-Sheet1-Table_S8_The_differentailly_expressed_proteins_involved_in_oxidative_phosphrylation_pathway_related_to_Figure_6A
Genes (18): ATP5F1B, ATP5F1C, ATP5ME, COX4I1, COX5A, COX7A2L, NDUFA10, NDUFA9, NDUFS1, NDUFS2, NDUFS3, NDUFS6, NDUFV2, PPA1, SDHA, UQCRC1, UQCRC2, UQCRFS1
